Paper: PMC5626488
Gene lists read by software from the paper's tables and supplementary files (Rummagene). Names were converted to human gene symbols, whatever the organism studied; row order is not kept.

Column: pone.0185730.s006.docx-0-Reported_Genes
Caption: Research Institute (NHGRI) catalog (http://www.ebi.ac.uk/gwas), using the default p-value threshold of 1 x 10−5 (**S1 Table**)  Melanoma susceptibility SNPs from the NHGRI GWAS catalog.Chromosomal regions, reported genes, risk allele frequencies, odds ratios (OR) or beta-coefficients and study references are listed for all melanoma-associated SNPs downloaded from the NHGRI GWAS Catalog.(DOCX)  Click here for additional data file
Genes (26): ACTRT3, AGR3, ANXA9, ASIP, ATM, CASP8, CCND1, CDH1, CDKAL1, CDKN2A, DOCK3, EYS, FTO, GPRC5A, KLF4, MC1R, MX2, OCA2, PARP1, PIGU, PLA2G6, RTEL1, SLC45A2, TET2, TYR, WDPCP
